Paper: PMC5253647
Source: Rummagene, which extracts columns of genes from supplementary tables. Genes are given as human symbols even where the study used another organism, and not in the table's order.

Column: ncomms14098-s3.xlsx-Supplementary_Data_2-Supplementary_Data_2_Primary_screen_data_set_of_genes_whose_siRNA_pools_caused_25_cytotoxicity_or_more_in_HBEC30-KT_cells
Caption: Supplementary Data 2A table of cell viability results for high-throughput siRNA library screen of HBEC30-KT cells. This table includes genes, whose siRNA pools caused 25% or more cytotoxic effect on cell viability
Genes (295): A1BG ABCA10 ABCB5 ADAMDEC1 ADH7 AMMECR1 AMN ANGEL1 ANO9 ANTKMT ANXA1 AP1M1 APBB2 API5 APOL6 AREL1 ATOX1 ATP10B ATP13A1 ATP5F1B ATP6V1A BCAS3 BMP10 BSPRY C8orf33 CALHM2 CALY CASP10 CCDC85A CCL3L1 CCNP CCNYL1 CD36 CEACAM1 CEACAM4 CEP55 CEPT1 CFHR5 CHMP6 CHORDC1 CHRNA6 CHST4 CLEC3A CNDP1 CNOT12 COL27A1 COLEC10 COMMD1 CORO7 COX5A CREB3L1 CRMP1 CRNKL1 CST6 CSTB CT55 CYLC1 CYP2B6 CYP4F3 DAZ2 DCC DCP1A DEPDC5 DHRS2 DLX1 DNAJA3 DNMBP DPF1 DPP8 DPPA2 DPY19L1 DSEL DUOXA2 DUSP12 DUSP26 EDC3 EIF1AX EIF4A3 ELF4 ELMO3 EMC2 ENTPD2 EPS8L2 EXPH5 F10 FARSB FCHSD2 FGF20 FUS GABRA3 GALNT11 GAS6 GASK1A GDPD3 GMCL1 GPR137B GPT GPX4 GREB1 GRIK1 GRIK3 GRIN2C GSTM5 GTF3C6 GTPBP1 GUCA1A GUCA1C H2BC14 H2BC5 HAND2 HAP1 HDDC2 HMGN5 HRK HS2ST1 HSD17B4 IGSF3 IKZF4 IL10RA IL16 IL20RA ING2 ITGB6 ITLN1 ITPR1 JAM2 KCTD5 KLHL14 KRT71 KRTAP2-4 LAMTOR2 LILRB1 LILRB5 LMF1 LOXL2 LPL LRRC42 LRRC58 LY96 MCC MFAP5 MINDY1 MKRN3 MT-ND4L MTMR10 NANS NAPA NAT9 NCAPD3 NKD2 NMNAT1 NMRK1 NOP56 NPEPL1 NPSR1 NRSN2 NXF1 OGFOD1 OGN OGT OMD OR2L2 OSBPL5 P3H2 P3H3 PAQR7 PARD6A PCDH17 PCNX2 PELO PEX7 PGBD1 PGC PGM1 PHACTR3 PHYHIPL PIF1 PKHD1 PLB1 PLCH2 PLK1 PLOD3 POGZ PPP1R3B PPP4R1 PRAMEF1 PRL PRXL2A PSMA5 PSME3IP1 PTCD3 PTPN12 PTPRB PXYLP1 RAB27B RAMAC RASSF1 RBM10 RBM12 RBM15B RBM8A RBP2 RDH11 RFT1 RHBDD3 RIC8B RITA1 RMDN2 RNF121 RNF141 RPL14 RPLP2 RPS25 RRAS2 RRS1 RSPO3 SAMTOR SCHIP1 SEC23B SEC62 SH3BP5 SIL1 SIRT3 SIX6 SLC12A4 SLC15A1 SLC18A2 SLC22A14 SLC25A16 SLC35F2 SLC38A6 SLC6A11 SLC6A7 SMIM7 SNAPC5 SNORC SNRNP48 SNRPG SNX25 SPINK7 SPINT1 SPPL2B SPRTN SRP54 ST3GAL3 ST6GALNAC2 SULT1A3 SYCP1 SYNE1 TATDN1 TCTN1 TDRD3 TIMM17A TIMM9 TINCR TLN2 TLR7 TLR9 TMED5 TMEM176B TMEM94 TNFRSF13B TNFSF11 TOPBP1 TPP2 TPSD1 TRMO TSPAN3 TTLL4 TUBGCP5 TXNDC15 UBB UBC UBXN6 UGT2B17 UPK3A USP39 VASH2 VASN VCPIP1 VDAC3 WDR1 WDR41 WIPI1 WNT9B XRN1 ZBBX ZBTB5 ZNF16 ZNF397 ZNF445 ZNF460 ZNF595 ZNF711 ZSCAN21

Column: ncomms14098-s5.xlsx-Supplementary_Data_4-Supplementary_Data_4_Gene_copy_number_data_set_of_NSCLC_lines_for_AURKA_HURP_TPX2_RAN_SMARCA4_and_MYC; ncomms14098-s6.xlsx-Supplementary_Data_5-Supplementary_Data_5_RNA_content_RNA_sequencing_of_NSCLC_lines_for_AURKA_HURP_TPX2_RAN_SMARCA4_and_MYC; ncomms14098-s7.xlsx-Supplementary_Data_6-Supplementary_Data_6_RNA_content_Illumina_HumanWG_BeadChip_microarray_analysis_of_NSCLC_lines_for_AURKA_HURP_TPX2_RAN_SMARCA4_and_MYC
Caption: Supplementary Data 4A heatmap of gene copy number data of cell lines for SMARCA4, AURKA, HURP, TPX2, RAN and MYC. Red color for amplifications, green color for deletions and black color for normal gene copy numbers were used
Genes (6): AURKA DLGAP5 MYC RAN SMARCA4 TPX2
